Paper: PMC13809796
Gene lists read by software from the paper's tables and supplementary files (Rummagene). Names were converted to human gene symbols, whatever the organism studied; row order is not kept.

Column: v1.xml-TABLE_1-Gene_Protein
Genes (16): VAPB, UNC13A, NEK1, TBK1, UBQLN2, TUBA4A, TIA1, FUS, VCP, KIF5A, PFN1, DCTN1, SOD1, ANXA11, MATR3, ATXN2
